Paper: PMC2685142
Gene lists read by software from the paper's tables and supplementary files (Rummagene). Names were converted to human gene symbols, whatever the organism studied; row order is not kept.

Column: 1755-8794-2-26-S3.xls-Sheet1-ensg
Caption: to identify candidate genes for mutation screening in six breast cancer cell lines (MDA-MB-468, MDA-MB-2**3**)  Additional file 3List of the 51 candidate genes selected for sequencing  Click here for file
Genes (32): SOS1, SGMS2, CDC42SE1, FA2H, BCLAF1, PDZD2, TNFRSF21, CTNNA1, ALOX5, BCL2, MAP4K4, PTGES, PKN2, HIC2, EZH1, B9D2, ZCCHC2, MAPK11, AP1S3, PGPEP1, COL12A1, LRFN4, NF2, CYSTM1, NR2F2, RAI14, FOXRED1, CSNK1G1, CDH3, RIC8A, RPAP2, JRKL

Column: 1755-8794-2-26-S3.xls-Sheet1-gene_symbol
Genes (32): EZH1, PGPEP1, CYSTM1, RAI14, PTGES, APOM, FA2H, PKN2, AP1S3, HIC2, CTNNA1, ALOX5, NR2F2, PDZD2, CDC42SE1, MAPK11, CSNK1G1, ZCCHC2, BCLAF1, LRFN4, NF2, TNFRSF21, BRD10, MAP4K4, SOS1, CDH3, CCDC177, COL12A1, FOXRED1, BCL2, SIPA1L3, JRKL

Column: 1755-8794-2-26-S1.xls-Sheet1-RIC8a_genomic_primers
Caption: PCR primers with M**1**  Additional file 1DNA sequencing primers  Click here for file
Genes (6): PRB3, BAG6, C6orf47, CLIC1, GPANK1, MSH5
